Paper: PMC12006372
Gene lists read by software from the paper's tables and supplementary files (Rummagene). Names were converted to human gene symbols, whatever the organism studied; row order is not kept.

Column: 41598_2025_Article_91828.nxml-Table_1-Gene_symbol
Genes (7): PFKL, HK1, MMP1, SLC2A1, CA9, ACTB, PKM

Column: 41598_2025_91828_MOESM8_ESM.xlsx-Sheet1-Table_S6_Protein_abundances_measured_using_eRIC-MS_to_identify_RBPs
Genes (416): SERPINB5, PRP4K, RBM47, ACTC1, PRRC2C, TRA2B, RNPS1, HSP90AB1, PA2G4, NFX1, ADH5, GAPDH, PRPF38B, PABPC3, UBAP2L, CNBP, HSPD1, MCM4, LUC7L3, RPL18, RPS9, MAP3K20, RPL29, CCT5, ASS1, STAU1, DHX29, ZNFX1, HNRNPA0, SRSF7, ZCCHC3, ATXN2L, RBM14-RBM4, U2AF1, PRPF8, RTCB, ANXA1, TRNAU1AP, XRCC6, PRKDC, RBM39, GEMIN5, HNRNPH3, S100A9, SAFB, EIF2S1, RBMS1, LSM14A, ACTN4, S100A7, RPL19, DDX39A, G3BP1, ACTBL2, CCT4, CPSF6, RPL9, HNRNPA2B1, POLDIP3, RBM8A, CCAR2, RPS18, TOP3B, RBM15B, FSCN1, ZC3H7A, PRRC2A, PHB1, KYNU, KRT17, EPRS1, ACTB, RTRAF, THRAP3, PKM, NXF1, SDHA, RBMX, RPL22L1, LSM14B, ETF1, ZNF277, GSPT1, RPL6, RPS13, UBA1, YWHAE, RPS6, RPS4X, SRSF6, SHFL, DDX6, EIF3D, KRT1, KRT18, PDHB, TRAP1, TFRC, SRSF3, SRRT, PPRC1, USP10, TARDBP, PDIA6, SRSF2, YTHDC2, FUS, BZW1, CPEB3, RBM45, GRSF1, CCDC124, KRT8, DDX17, TUT7, TSLIG3A, MBNL2, EEF2, EDF1, LARP1B, NASP, GSN, TCP1, HSPA5, SPATS2, HNRNPA3, ILF2, CCT2, HNRNPL, GART, AARS1, MACROH2A1, PSMA5, TRIM28, PRDX1, TRA2A, DYNC1H1, EIF5A, FAM120A, KRT5, SRSF4, CELF1, FH, KRT9, TPT1, EIF4A2, DDX3Y, RPL23, PTBP3, SLIRP, IGF2BP2, DIS3L2, IGF2BP3, EIF3C, H1-3, AKAP8L, PSPC1, ZNF326, RBMS2, TSN, ESRP2, SSB, CFL1, ATXN2, MOV10, C11orf68, RPS20, SRRM2, HABP4, RPSA, LDHB, FXR2, EEF1D, MSI1, EIF4B, RBM4B, RPL7, EIF3E, RBPMS2, DDX39B, MEX3C, EIF3B, RPS15, SPEN, XRCC5, AQR, ILF3, EIF3L, ALYREF, KIF1C, DDX3X, UPF1, RUVBL1, LARP1, EWSR1, UBAP2, EIF3G, FASTKD4, FLNA, RPL11, HNRNPR, APOBEC3B, ARF5, PRMT1, PPIE, KRT10, EIF4ENIF1, RPL3, RBM22, SECISBP2, TRIM56, ZC3H11A, SFPQ, HSD17B10, PABPC1, SRSF5, RPLP0, TRIM25, TUBA1C, HNRNPU, VDAC1, PARP12, CHERP, ZC3HAV1, ASNS, EIF3A, UQCRC1, RSL1D1, FASN, NPM1, EIF1AY, HNRNPH2, FXR1, SRBD1, RPS12, DAZAP1, GOT2, CIRBP, PABPC4, HSP90AA1, RBM10, EIF4A3, RPL27A, EIF4G2, VDAC3, PGK1, MSN, DHX57, API5, SRSF9, RPS7, ZC3H12C, RPS24, KRT2, EEF1A1, RBFOX2, SND1, HELZ, MEX3D, SECISBP2L, NUCLEOLIN, HSP90B1, FMR1, BCL2L2-PABPN1, EZR, PCBP2, MATR3, TIAL1, SRSF10, PDIA3, H4C5, APOBEC3F, C1QBP, AGO1, VDAC2, PURB, RPS11, YTHDC1, GDA, IQGAP1, PATL1, AKAP8, YTHDF1, UNK, RPS8, STAU2, MEX3A, LRPPRC, CNOT1, HNRNPK, DKC1, RPS10, POLRMT, PUM1, HMGB1, DDX21, CSTF2, TPI1, CBX1, DHX36, AGO2, SPATS2L, STRAP, PTBP1, PPIA, RALY, TUBA1B, SLC25A6, YBX3, DHX15, RBM38, FUBP3, MSI2, YTHDF2, TNPO1, BLVRB, HELZ2, CCT6A, R3HDM2, RPS16, RCC2, PTCD3, DHX8, VIM, SHMT2, CASC3, EIF3H, ZC3H7B, TAF15, PCBP1, DDX46, SRSF11, ATP5F1A, SAMD4B, IREB2, TIA1, HNRNPC, HNRNPCL1, XRN1, ENO1, LDHA, U2AF2, SF1, ANXA2, RPL10, BCLAF1, HSPA9, HNRNPUL1, SMG7, HSPA8, CCDC9, PHGDH, TSLIG3B, SYNCRIP, PPIL4, GIGYF2, DDX1, RAVER1, TDRD3, PLEC, FBL, SRSF1, HNRNPAB, CNOT4, RPL5, RPS5, KPNA2, DDX5, HNRNPLL, CAPRIN1, EIF4G1, RPS3, ZFP36L1, RPL10A, CPEB4, YTHDF3, MTHFD1, ATP1A1, CSDE1, ASCC3, ALDOA, NUFIP2, HNRNPA1, XRN2, IFIT5, CHTOP, RACK1, NONO, HNRNPF, FLNB, COPA, CCT7, RUVBL2, NAMPT, ZFP36L2, ZFR, DHX30, RC3H2, RBM3, FUBP1, HNRNPD, YBX1, MYH9, ESRP1, KHDRBS1, HDLBP, ELAVL3, LARP4, DHX9, RPL24, HNRNPUL2, OTUD4, CALR, RC3H1, AIFM1, RPL4

Column: 41598_2025_91828_MOESM9_ESM.xlsx-Sheet1-Table_S7_Changes_in_RNA_binding_for_identified_RBPs
Genes (318): TARDBP, EIF4B, RBFOX2, XRCC5, RBM38, SRRT, HELZ, EIF4G2, FXR2, RPS15, PTCD3, SRRM2, EEF2, SAMD4B, RPL4, MEX3A, RBM8A, BZW1, CNOT1, LSM14B, DHX15, XRN2, API5, EIF3C, FMR1, THRAP3, GIGYF2, NUCLEOLIN, EIF3D, SSB, CHTOP, XRCC6, ZNFX1, RSL1D1, HNRNPA1, UPF1, ASCC3, HNRNPCL1, ASS1, PABPC4, PCBP2, SRSF6, RBM3, TUBA1B, FASTKD4, RPL11, TSLIG3A, TAF15, RTCB, CHERP, ZCCHC3, FH, PURB, ZNF277, SRSF9, HNRNPD, EIF3B, PLEC, UBAP2L, MSI1, RBM14-RBM4, YBX1, AGO1, SND1, DIS3L2, RBM47, FUBP3, PA2G4, MATR3, SHFL, HNRNPU, EIF3E, HABP4, DDX17, SYNCRIP, EIF3A, TDRD3, LARP1, FUBP1, RBMS2, BCL2L2-PABPN1, PATL1, UNK, RPSA, TOP3B, KIF1C, DAZAP1, HNRNPH3, PARP12, KPNA2, RPS16, ATXN2L, RBM45, HNRNPAB, RPS13, DDX1, PRRC2C, DHX30, IGF2BP3, YTHDF2, RBM15B, FUS, RBMS1, RPS5, PPIE, ATXN2, HNRNPK, LRPPRC, TUT7, KRT2, IFIT5, PPRC1, XRN1, TRNAU1AP, TRA2B, UBAP2, RPL24, ZFP36L1, EDF1, EIF4G1, LUC7L3, CCDC124, LARP4, CSDE1, EIF3G, DHX29, RPL22L1, RACK1, HMGB1, HNRNPA0, POLRMT, LARP1B, CNBP, RPL19, YTHDF1, AKAP8, RPL7, U2AF1, SRSF2, SPATS2, KRT8, RPL6, RBM4B, TSN, HNRNPC, HNRNPF, KRT17, SLIRP, FAM120A, HNRNPUL1, CCAR2, DDX46, ZFR, EIF3L, ZC3HAV1, CPEB4, RPS3, LSM14A, SPATS2L, SRSF10, BCLAF1, HELZ2, RPL27A, RPL10, SRSF4, HSP90AB1, PPIL4, DDX39B, SECISBP2L, DDX6, EIF4A3, RPS4X, PRPF38B, AGO2, DDX21, SRSF5, SECISBP2, MAP3K20, HNRNPR, RPS11, RAVER1, CCDC9, H1-3, ZFP36L2, RBM39, SFPQ, TIA1, EIF4A2, CSTF2, YTHDC1, RPL9, CIRBP, MBNL2, CPSF6, RPS18, MEX3D, HNRNPH2, EWSR1, PRP4K, MSI2, ESRP2, DHX36, RPS20, RBPMS2, ZC3H12C, HNRNPUL2, RPL29, STRAP, ZC3H11A, USP10, RPL3, HNRNPL, NONO, AQR, EZR, CELF1, RALY, YBX3, HDLBP, YTHDF3, OTUD4, KHDRBS1, RPL23, RC3H1, PTBP3, R3HDM2, RPL10A, FBL, APOBEC3B, ZC3H7A, GSPT1, RPS6, STAU2, PTBP1, SRSF1, PPIA, VDAC2, RPS7, PUM1, ZNF326, RBM10, SRSF11, HNRNPA2B1, DHX57, DHX9, EIF3H, RPL18, RPS8, ACTC1, U2AF2, APOBEC3F, TRIM25, GRSF1, TIAL1, DDX3X, RPL5, RPS24, TNPO1, TRA2A, CPEB3, RPS9, RNPS1, SRSF7, RBMX, PRKDC, ILF2, G3BP1, IGF2BP2, PRRC2A, ESRP1, PRMT1, SRSF3, MOV10, IREB2, DHX8, PCBP1, EIF4ENIF1, CAPRIN1, RBM22, PABPC3, PRDX1, DDX3Y, NFX1, RTRAF, POLDIP3, RPS10, ELAVL3, EIF5A, DDX5, EIF2S1, PRPF8, ALYREF, ZC3H7B, CASC3, TRIM56, H4C5, C11orf68, DKC1, EEF1A1, MEX3C, RCC2, HNRNPA3, HNRNPLL, STAU1, RC3H2, HSPA8, S100A9, EIF1AY, NUFIP2, FXR1, PABPC1, ANXA1, CNOT4, AKAP8L, RPS12, ANXA2, ILF3, SAFB

Column: 41598_2025_91828_MOESM10_ESM.xlsx-Sheet1-Table_S8_RBPs_enriched_for_stabilized_glycolytic_mRNAs
Genes (149): ZNF800, SSB, RPS3, DDX55, HNRNPA1, SMNDC1, HNRNPUL1, SBDS, PUS1, SDAD1, ILF3, PPIG, APOBEC3C, FMR1, DDX6, SRSF9, SAFB, DGCR8, DDX51, LSM11, MTPAP, SLBP, DROSHA, ZRANB2, PHF6, BUD13, RBM5, CPSF6, KHDRBS1, XRN2, NIPBL, AKAP8L, RO60, PUM2, TARDBP, GPKOW, BCCIP, EIF3G, IGF2BP3, METAP2, DDX52, WDR43, FXR2, IGF2BP1, SND1, EFTUD2, HNRNPL, AKAP1, DDX42, NKRF, CDC40, FASTKD2, PTBP1, PUM1, GNL3, HNRNPK, UTP18, CPEB4, EIF3H, RBFOX2, KHSRP, NCBP2, SERBP1, SRSF1, SF3A3, HNRNPU, NOLC1, TIA1, STAU2, ZNF622, DDX24, EIF4G2, YBX3, EXOSC5, QKI, HNRNPM, RBM22, FXR1, FASTKD4, POLR2G, NIP7, EWSR1, DDX21, AATF, UCHL5, DHX30, SF3B1, XPO5, U2AF1, SUB1, PCBP2, SF3B4, AGGF1, HNRNPC, SRSF7, SUPV3L1, LARP7, GRSF1, GRWD1, CSTF2T, XRCC6, EIF3D, FKBP4, UTP3, RBM15, HLTF, MATR3, G3BP1, GEMIN5, WRN, FUBP3, NOL12, TAF15, ZC3H8, SAFB2, PCBP1, ZC3H11A, UPF1, NPM1, CSTF2, LARP4, SFPQ, DKC1, LIN28B, AARS1, BCLAF1, PPIL4, FUS, FAM120A, PRPF4, U2AF2, TRA2A, ABCF1, PABPN1, PRPF8, SUGP2, RPS11, YWHAG, TIAL1, GTF2F1, PABPC4, DDX3X, DDX59, NSUN2, IGF2BP2, NONO, AQR, SLTM, FTO
